Paper: PMC5545709
Source: Rummagene, which extracts columns of genes from supplementary tables. Genes are given as human symbols even where the study used another organism, and not in the table's order.

Column: tp2016120a.nxml--Gene
Caption: and one from the mother, with identical degree and extension in the parental samples (**Table 1**)  Summary of the relevant DMCpGs found in this studyUSP24DBTGALNT5-ERMNPDE10AMETTL21CintergenicACOT11RXRBRPS23P6cMVDRNF166cSCARF2ABCG5
Genes (9): PDE10A, MVD, RXRB, USP24, METTL21C, ACOT11, SCARF2, DBT, ABCG5

Column: tp2016120x1.xls-Table_S2-Unnamed_2
Caption: Click here for additional data file
Genes (25): SPATA9, LCP1, ABCG5, GALNT5, F2RL1, SCARF2, PDE10A, BTBD7, ANOS1, TCF12, SETD1A, FKBPL, RAB40B, RXRB, STX1B, MVD, SERPINF1, MYO1F, LMF1, USP24, METTL21C, C1QL3, ACOT11, ITPA, DBT

Column: tp2016120x1.xls-Table_S3-Unnamed_1
Caption: Click here for additional data file
Genes (426): PIN4, STAT2, LRFN2, EYS, SKA1, PPP1R36, NGF, FAT1, TARDBP, TNS3, CCNF, ACTN2, BCAS3, MYADML2, ANXA11, RFFL, MAP2K3, ISYNA1, ZNF554, CRTAP, WFS1, ADAMTS10, SNAI1, SPG7, CNNM2, TRIM62, CDH15, MAD1L1, MEGF11, CSNK1D, SPG21, APOBEC1, FAABTP, SYNPO2, ADAMTS17, FPR2, MUC6, C1GALT1C1, TLK2, MTNAP1, DMD, CASP4, LDHB, OR2G6, TJAP1, ICMT, FMNL1, ZFHX3, KIAA0825, QTGAL, ATXN1, ADD1, EIF4G1, EP400, ADGRL2, CYFIP2, ADGRA1, RNF166, MAP3K8, NELL1, NBAS, PROKR2, TSPAN9, PPM1K, SLC22A9, CMBL, WNK2, MYF6, MROH7, LCP1, PAK4, PRKCB, TBC1D14, PDIA3, TUBGCP2, KCNN4, PDE7B, TECPR1, SMTNL1, ATG3, CHCHD6, C1QL3, PHACTR1, SSC4D, RAB11FIP2, CFAP43, PPA2, AFF2, LMO7, LTBP1, JADE1, RPS6KA2, SYNJ2, ZC3H18, MAP3K19, SGK1, TMPRSS13, ADARB2, PDXK, SOX8, TMEM196, CDKN3, MDGA1, N4BP2, GSDMD, FAM9A, PRDM16, XKR6, MTUS1, ANO1, NFIX, CENPM, CHRM2, ZNF451, COIL, TNRC6A, SRGAP2, FRS3, BMX, EXOC4, IQSEC3, COL9A2, ZNF251, KLHL8, METTL17, CHST3, FMNL2, MRPL46, TP53AIP1, FRS2, FTO, TCF25, KIAA0513, FAM9C, MTIF3, HLA-DOA, PDE5A, ATXN7, DEFB129, PLBD2, COL6A3, PTPRN2, CCDC88A, TENM2, ADAM9, PROX2, PIK3CD, CDH4, CRB2, EXOC3, RAB40B, ARHGEF4, MARCHF4, MYO1H, PCYT1B, DPYSL4, TRMT44, SEMA4C, PAX5, SPRR1A, YKT6, DIP2C, ARSJ, EHMT1, ANAPC2, TMEM177, JARID2, PIAS4, NNT, CYFIP1, SFRP1, UNC5C, ZDHHC18, ADAP1, NPTXR, EEPD1, CLDN16, SEMA7A, CYGB, SNX29, MORN1, NOTCH3, PIBF1, ATP8A1, TOP6BL, PRKCZ, SLC5A10, TRMT13, LAMP1, POLR2A, OBSCN, TES, PLVAP, HEMK1, GIGYF1, ZNF185, CLSTN1, KATNB1, RAB26, RNF181, TBCD, UBE2E3, SLC1A7, WDR90, CRYBA4, UVSSA, ABCC2, OTX2, CEL, DST, TMPRSS11A, YWHAE, SRSF7, RPTOR, SPATA9, TNIP3, APBA2, ZNF239, SCAF11, ZNF365, PFKP, MCCD1, PANX1, ELOVL6, PDE4B, PXDC1, SLC22A10, SRPK2, GAK, ACOXL, EBF3, FNDC3B, TEX35, LDAF1, GALNT10, ZNF536, NPC1L1, MECOM, PTN, CDK14, GPHA2, SNTG1, COL11A2, MRRF, NT5DC1, NTRK3, CDH13, SEMA4A, NRXN2, KRTAP21-1, VARS1, IGF1R, FUT1, FAF2, PLEKHG5, GPLD1, EPPK1, CXCL13, ZNF382, CDHR2, DLG2, TRAPPC6A, KLHL29, GLB1L3, NME2, CNOT10, SEC24B, MSANTD1, TSEN54, IPCEF1, RNF150, PDE10A, LUZP1, ZNF74, OR2A12, GUCA1A, METTL21C, FBRSL1, APCDD1, HEXD, TRPC3, B4GALNT4, TMEM178A, GPRIN3, MRGPRX3, TNXB, ROCK1, PRR7, MSH5, FUT2, OR6F1, RIMBP2, SLC9A9, PLAUR, BHLHA15, OTOF, EIPR1, SNX18, GRK5, APOBEC3B, ANKS3, CYP2D6, LPGAT1, EML2, DYNC1H1, NPTN, SHOX2, CIITA, LMF1, SPATA20, TOP3B, FAM120C, KNDC1, SUCNR1, ETV5, DTNBP1, CCDC28B, LRRC28, SQLE, SLC6A2, ACSS1, FAT2, RAC1, MCF2L, PLPP7, MED24, TLE3, PODN, CACNG1, COL6A5, TCF12, PRSS27, MUCL3, BEND7, SND1, ENGASE, OSBP2, TRPV1, EXT1, LAMB4, AGRP, P2RX1, HOOK1, INPP5A, NFATC1, OLFM1, NIPA2, RNF135, ARHGAP33, CACNB2, AHR, NUDT18, CD80, SEPTIN8, PAQR5, ZNF280C, NLRP7, AGAP1, CREM, C14orf93, ECE2, ANLN, SLIT3, SPATA2, ATG4B, PLCB2, IRX3, CTSB, DENND2B, GCM1, GALNT5, KISS1, GPR160, MYT1, OCA2, SDK1, MED16, ANOS1, ZNF438, GYG1, PROKR1, BANP, VIPR2, GOLGA3, SCARA3, BTBD2, WWTR1, ATP11A, TREX2, WWOX, TFF1, APOE, SEPSECS, CPAP, RCAN2, WDR27, FRMD1, SCAMP2, NOD2, RBMS3, MGRN1, PARD3, HDAC4, ADGRA2, SLC39A11, CACNA1H, CUL5, NTM, GML, MUC2, CARMIL1, SPACA7, TANK, OLAH, RASGRF1, COBL, SHANK2, DOK7, NRCAM, USP24, CCDC88C, JPT1, ABR, CNOT6L, STOML1, CHFR

Column: tp2016120x1.xls-Table_S4-Unnamed_1
Caption: Click here for additional data file
Genes (24): LRTOMT, RNF150, AAAS, NUDT18, TES, KIF1A, ZMYM6, ARMC3, ADRA2C, PANX3, SFSWAP, TRPM4, NADK2, VANGL2, USP46, ZNF207, RERE, TECTA, DHX58, SNX8, LRP11, AGER, KCNS2, LACRT

Column: tp2016120x1.xls-Table_S5-Supplementary_Table_5_Altered_genes_also_described_associated_with_ASD_in_AutismKB_and_SFARI_databases
Caption: Click here for additional data file
Genes (31): MEGF11, SLC39A11, RNF135, YWHAE, SLC22A9, RBMS3, SHANK2, CACNA1H, HDAC4, ATXN7, SND1, PRKCB, NIPA2, NRXN2, FAT1, NFIX, PDE4B, AFF2, NRCAM, RPS6KA2, DMD, TLK2, SLC9A9, EXT1, EP400, APBA2, JARID2, NTRK3, EHMT1, CSNK1D, PLAUR
